Paper: PMC6110496
Source: Rummagene, which extracts columns of genes from supplementary tables. Genes are given as human symbols even where the study used another organism, and not in the table's order.

Column: pone.0202856.s007.docx-0-Genes
Caption: extraction and quantitative real-time reverse transcription-PCR (RT-PCR) were described previously using the respective primers (**S3 Table**)  Primers for real time RT-PCR and siRNA sequences of 6 selected genes.(DOCX)  Click here for additional data file
Genes (6): GSN, HSPB6, OAS2, PALMD, SNCG, UGT1A6

Column: pone.0202856.s006.xlsx-Table_S2_A_total_of_963_genes-Unnamed_6
Caption: total of 963 genes were differentially expressed between patients with and without systemic recurrence (**S2 Table**)  A total of 963 genes differentially expressed between patients with and without systemic recurrence.(XLSX)  Click here for additional data file
Genes (811): ABCB8, ABHD10, ABR, ACADVL, ACOT11, ACP2, ACSF2, ACSF3, ACSL6, ACSM5, ACTG1, ACTN4, ACTR3, ACVR1C, ADAM15, ADAMTS1, ADAP1, ADCYAP1R1, ADIPOQ, AEBP2, AGXT, AHSA1, AHSG, AIFM1, AIFM3, AIG1, AIM2, AIMP1, AJM1, AK2, AKAP1, AKAP12, ALB, ALDH2, ALG14, AMACR, AMD1, ANKLE2, ANKRD9, ANKS1B, ANP32E, AOC3, AP2S1, AP4B1, APBB1, APH1A, APOA1, APOB, APOC3, APP, AQP7, ARHGEF10L, ARHGEF25, ARHGEF26, ARL6IP1, ARMC2, ARMC7, ARMCX3, ARSL, ASB4, ASB6, ASH2L, ASPNAT, ATAT1, ATF2, ATG5, ATP12A, ATP1A2, ATP5F1A, ATP5F1C, ATP6V1C2, ATPAF1, B3GALT2, B4GALT2, BBOF1, BCL7B, BCLAF1, BIN1, BLNK, BMAL2, BOK, BOLA2, BRD2, BRD4, BSG, BZW1, C19orf18, C1orf122, C4orf46, C6, C6orf136, CACNA1A, CACNA1C, CACTIN, CADM2, CALCOCO2, CALD1, CALHM6, CALM2, CALU, CAMKK2, CAPN1, CAPN6, CASP6, CAST, CAV1, CBLB, CCAR1, CCDC117, CCDC57, CCDC7, CCDC73, CCDC85A, CCL25, CCL3L1, CCL4L1, CCT3, CCT4, CCT6A, CCT8, CD1B, CD244, CD300LG, CD320, CD36, CD44, CD63, CD70, CD99, CDC14A, CDC50A, CDH23, CDK1, CDK17, CDKN1C, CDKN2D, CEACAM4, CELF2, CELF3, CEPT1, CERK, CES3, CFD, CHRDL2, CIB1, CIDEC, CIITA, CITED1, CLASRP, CLCC1, CLCNKB, CLDN5, CLDND1, CLEC4A, CLEC6A, CLIP1, CLK1, CLNS1A, CLTA, CMPK1, CMSS1, CMTM1, CNEP1R1, CNGA1, CNOT7, COCH, COL9A3, COMMD4, COPS7B, COX4I1, COX7A2L, CPS1, CPT1A, CPXM2, CRLF1, CRP, CRYZ, CSAD, CSF2RA, CSF3, CSNK1D, CSRP1, CSTPP1, CTBP2, CTDP1, CTSA, CTSF, CTSL, CTSS, CTSV, CTXND1, CXCL10, CXCL12, CXCL17, CXCL9, CXXC5, CYP2E1, DAAM1, DAB2IP, DACT2, DACT3, DAZAP2, DBNDD2, DCPH1, DCTN4, DDAH2, DDC, DDX19A, DDX39B, DDX5, DDX59, DEK, DEPTOR, DHRS12, DHRS2, DHRS7, DHX36, DIABLO, DKK3, DMAP1, DMTN, DNAJC10, DTX4, DUSP6, E4F1, EBPL, ECE2, EDNRB, EFHD1, EHF, EI24, EIF5A, EIF6, ELF1, ELF5, ELN, ENG, ENOPH1, ENOX1, EPB41L2, EPHB2, EPHB6, ETV4, EVA1B, EWSR1, EXOC4, EYA1, F2, F7, F8, FABP4, FAM114A2, FAM168B, FAM184B, FAM228B, FAM229A, FAM91A1, FARP1, FASLG, FASTKD1, FASTKD2, FASTKD4, FBRSL1, FBXO2, FCGR1A, FDFT1, FGA, FGB, FGF13, FGFRL1, FGG, FHL1, FMN2, FMO1, FOXO3, FTSJ1, FXYD6, FZD10, G0S2, G6PC1, GABRB1, GALNS, GBP5, GDE1, GFRA3, GJC2, GLE1, GLUD2, GM2A, GNB1, GNL2, GNL3, GNLY, GNPAT, GORASP1, GPAM, GPI, GPIHBP1, GPR35, GRAP2, GRIK3, GSN, GSR, H1-3, H1-5, H2AC15, H2BC18, H3C14, H3C15, H3C2, H3C4, H3C8, H4C2, H4C5, HACE1, HARS1, HDAC8, HERPUD1, HIPK1, HIPK3, HLA-DRA, HMBS, HMG20A, HMGCL, HMGCS2, HNRNPA3, HNRNPH3, HOXA3, HOXA6, HOXD10, HP, HPCAL1, HPSE, HPX, HRAS, HRG, HS3ST6, HSD17B3, HSD17B4, HSP90AB1, HSPB6, HSPD1, IAH1, IDH1, IDO1, IFIT1, IFNG, IFRD1, IFT74, IGF2, IGF2BP2, IGFBP7, IGFL2, IGSF10, IKZF1, IL17RC, IL33, IL6, INAFM1, INTS11, IST1, ITGA6, ITGB1BP1, ITIH2, ITIH5, ITM2C, JPH2, KAT14, KAZN, KCNB1, KCNIP2, KCNMA1, KDM5C, KHDRBS1, KIAA0586, KIF5C, KLB, KLF10, KLF6, KLHDC3, KMT2E, KRT18, KRT26, KRT6B, KRT75, L1CAM, LBP, LCP1, LDB3, LDHA, LEP, LEPROT, LGALS12, LIMS2, LMO2, LMOD1, LOC102724594, LPL, LRRC26, LRRC70, LSR, LTA4H, LTBP3, LVRN, LY6H, LYAR, LYPLAL1, LYRM7, LZIC, M6PR, MAEA, MAF1, MAGEA9B, MAP1LC3A, MAP1LC3B2, MAPK4, MAPK8, MAPRE2, MATN3, MAZ, MBOAT2, MCMBP, MCRS1, MCU, MDH1, MEF2A, MEF2C, MEST, METAP2, METTL8, MFSD11, MGAT3, MGLL, MICB, MIEF1, MIER1, MKRN1, MKRN2, MLKL, MLLT3, MLN, MMP1, MMP12, MMP2, MMP28, MOB3C, MOCS1, MOSPD2, MPI, MROH7, MRPL18, MRPL40, MRPL48, MS4A6A, MTA1, MTFR1, MTIF2, MTRFR, MUC1, MUC12, MUC4, MUSTN1, MVK, MVP, MYADM, MYB, MYH11, MYL12B, MYL9, MYO1A, NAA60, NAPB, NBR1, NCALD, NCAM1, NCDN, NCOA6, NCOR1, NDFIP2, NDRG2, NDUFB9, NEMP2, NEURL1B, NEUROD1, NFIB, NFKBIB, NICOL1, NIPSNAP2, NKG7, NKIRAS2, NME4, NNAT, NODAL, NOMO2, NOP14, NPR1, NPTX2, NRN1, NTS, NUDCD1, OAS2, OAT, OBP2B, OGT, OR2B6, ORM1, OS9, OSBPL2, OSBPL6, PABIR2, PACRGL, PAH, PALMD, PAN3, PAPOLA, PARP6, PASK, PCDHB3, PCDHB5, PCK2, PCMTD1, PCNP, PCOLCE2, PCSK1N, PCYT2, PDHB, PDIA2, PDZD4, PEG3, PEPD, PFKFB1, PGRMC1, PHTF1, PHTF2, PHYHIPL, PHYKPL, PICALM, PIP4K2C, PKM, PLAAT4, PLCXD3, PLD3, PLEC, PLG, PLIN1, PLIN4, PLIN5, PLS3, PLXNB1, PMPCA, PNMA5, PODN, POF1B, POLDIP2, POLR1B, POLR2M, POLR3C, PPA2, PPARG, PPBP, PPFIA1, PPP1R12A, PPP1R12C, PPP1R14A, PPP1R1A, PPP2R1A, PPP3CA, PPP4C, PPP4R3B, PRDX3, PRG4, PROM2, PRPH, PRR36, PRRC1, PRSS23, PRSS56, PRXL2A, PRXL2B, PSD, PSMA4, PSMA6, PSMB2, PSMD12, PSMD2, PSMG1, PSMG2, PTGER1, PTGES2, PTH1R, PTP4A2, PTPN11, PTPRU, PUDP, PWP1, QPCTL, RAB23, RALGPS1, RAP1B, RARRES1, RASL12, RBBP4, RBM14, RBMX, RBP7, RBPMS2, RCBTB2, RCC2, RDH11, RERGL, REXO4, RGS3, RHOA, RHOC, RNF145, RPAP3, RPL13, RPL15, RPL18, RPL3, RPL6, RPN2, RPS9, RPUSD4, RSAD1, RSRC2, RSRP1, RTN3, RUFY3, RUNX1, S100A13, S100A8, S100B, SAE1, SCAF8, SCAP, SCMH1, SCN4A, SCNN1B, SCNN1G, SCP2, SDHD, SEC14L4, SEC24B, SELE, SELL, SEMA3F, SEMA6B, SEMG1, SEPHS1, SERPINC1, SH3GL1, SH3GLB2, SHMT2, SHOX, SHROOM1, SHROOM4, SIGMAR1, SIRT6, SKIC8, SKP2, SLC22A23, SLC25A46, SLC26A4, SLC27A2, SLC30A4, SLC35A1, SLC39A1, SLC44A1, SMIM12, SNCAIP, SNCG, SNRPA1, SNX10, SNX15, SNX4, SOX10, SOX11, SOX17, SOX18, SOX7, SPDYA, SPEG, SPHK1, SPINT2, SPP1, SPRR2E, SPRR3, SPRY2, SRGN, SRPRA, SST, ST3GAL4, STEAP4, STIP1, STRA6, STX10, STX7, SULT1A1, SULT1C4, SUMF2, SUN1, SVIL, SYNM, SYNPO2, SYT12, TAF1C, TARS1, TBC1D30, TBP, TBX4, TCP1, TCTN3, TDRD9, TF, TGIF1, THBS4, THEMIS, THRB, THRSP, TIAL1, TIMM23, TIMM9, TIMP4, TJP1, TK2, TKTL1, TM9SF1, TMED4, TMEM139, TMEM14B, TMEM167B, TMEM168, TMEM178A, TMEM179, TMEM88, TMPRSS11E, TMPRSS3, TMX2, TNFAIP3, TNIP2, TNXB, TOPBP1, TPD52, TPD52L2, TPH1, TPM1, TPRA1, TRAF3, TRANK1, TRAPPC3, TRAPPC5, TREX1, TRIM69, TRIO, TRIT1, TRPM5, TSC2, TSC22D1, TSN, TTC3, TTC7B, TUBB, TUBB4A, TUBGCP2, TVP23A, UBB, UBD, UBE3B, UCK1, UGT1A6, USF2, USP4, UTY, VAPB, VEGFD, VTN, VWA1, WARS1, WDR74, WDR77, WDR86, WNK2, WNT6, WNT9A, WSB1, WSB2, XKRX, XRCC6, YJU2B, YWHAZ, ZBTB17, ZBTB35, ZBTB7A, ZC3H14, ZCCHC17, ZFAND2B, ZFP1, ZFP42, ZFYVE27, ZHX1, ZMYM2, ZMYM3, ZNF268, ZNF316, ZNF326, ZNF334, ZNF414, ZNF512, ZNF682, ZSCAN18
